Paper: PMC13605174
Gene lists read by software from the paper's tables and supplementary files (Rummagene). Names were converted to human gene symbols, whatever the organism studied; row order is not kept.

Column: v1.xml-Table_2-Product
Genes (6): FOXA1, FOXA2, NKX2-1, SOX2, SOX9, TP63
